Paper: PMC12670777
Gene lists read by software from the paper's tables and supplementary files (Rummagene). Names were converted to human gene symbols, whatever the organism studied; row order is not kept.

Column: 12870_2025_Article_7721.nxml-Table_1-Code
Genes (8): BAG6, C6orf47, CLIC1, GPANK1, MSH5, PRB1, PRB3, WHR1
